Paper: PMC8908266
Gene lists read by software from the paper's tables and supplementary files (Rummagene). Names were converted to human gene symbols, whatever the organism studied; row order is not kept.

Column: fmicb-13-839624.nxml--Host-encoded_DUBs
Caption: to recruit host proteins to assist their propagation, and host deubiquitinases are widely involved (**Table 1**)  Host-encoded DUBs and the targeted viruses, proteins, or genesUSP1/USP12/USP46USP14USP 7USP15USP11OTULINUSP19, DUBAUSP25CYLD; USP18 and USP20USP13/49USP17USP3/21/19USP4USP1USP2aUSP39USP2bUSP27XDUBAOTUB1, OTUB2OTUD1OTUD3, OTUD4OTUD5
Genes (12): USP39, USP27X, USP17L2, USP1, USP11, OTUD1, USP25, USP4, USP14, OTULIN, OTUD5, USP15
